Gene lists read by software from the paper's tables and supplementary files (Rummagene). Names were converted to human gene symbols, whatever the organism studied; row order is not kept.

Genes (6): ABR, CD36, GULP1, ITGB3, MFGE8, PIK3R1
Column: mv-v25-237.nxml--Gene_Name
Caption: with 500 nM DEX or 0.1% EtOH vehicle for 5 d. As shown in **Table 2**  DEX-induced changes in genes involved in phagocytosisCD36SIRPA (SHPS1)ITGB3ABRCHN 1 (ARHGAP2)GULP1PIK3R1MFGE8

Paper: PMC6706170
